Paper: PMC10880934
Source: Rummagene, which extracts columns of genes from supplementary tables. Genes are given as human symbols even where the study used another organism, and not in the table's order.

Column: atv-44-690-s001.pdf-8-FACS_panel_for_human_aortic_plaque
Genes (5): FCGR1A, MERTK, CD14, PTPRC, CD19

Column: atv-44-690-s001.pdf-9-FACS_panel_for_human_blood_patients_undergoing_carotid_endarterectomy
Genes (5): CD19, CD4, CD8A, PTPRC, CD14
